Paper: PMC4551904
Gene lists read by software from the paper's tables and supplementary files (Rummagene). Names were converted to human gene symbols, whatever the organism studied; row order is not kept.

Column: supp_gkv411_nar-00147-met-n-2015-File011.xlsx-Supplemental_Table_S7-Unnamed_2
Caption: SUPPLEMENTARY DATA
Genes (593): HDLBP, CAPZB, ACP1, CTSB, EIF2B3, CDYL, PIGG, IP6K2, RBM17, GIMAP5, RPS17, CSDE1, MAF, ZSCAN25, SERPINB1, LRRC8C, MTDH, UTP3, WTAP, SORL1, FOSL2, AGGF1, DNAJB6, FAM133B, YIPF5, NSFL1C, TSEN2, SETX, TSR1, QTMAN, SNU13, OXR1, HTATIP2, PRKCB, RTN3, RSU1, AGFG1, DHODH, LEPROTL1, ZNF24, USP4, ZFAND3, ODR4, TRIM27, PHF20L1, C8orf33, RC3H2, BTBD1, TARDBP, PNN, CCDC88C, G3BP2, EIF4A1, PSMD7, IQGAP1, UBA6, PARP9, GLA, WWP1, ZNF638, ACTN1, MTHFD1L, NLE1, ELAC1, ST13, ISCA1, DCAF1, SSH2, VHL, EIF4G3, TOPORS, SMARCE1, PREX1, AP3M2, CAPZA1, STYX, MLLT10, HSPA9, SF3B3, SNRNP27, DAZAP1, TMEM167B, TMEM263, EWSR1, CCAR1, ZNF292, PAFAH1B1, RAB11A, S100PBP, PDCD4, SH3BP1, ODF2, SOD2, SLK, FAM177A1, SARNP, OAZ1, UBE2A, SREK1, UBTF, CDV3, PHF19, CSE1L, RHOA, ATG13, PDS5B, EXOSC2, SERPINB8, DNHD1, FMNL3, IVNS1ABP, KRR1, YPEL5, PSME3, ARL1, ANKHD1, TRAPPC3, STAT3, TMEM50A, PTP4A1, SLC25A26, MED14, NSMCE3, ASB3, SNRPD1, NET1, LSM14A, VAMP3, TYSND1, NUDCD3, COPA, RAD1, NDFIP1, CFL1, HMGN2, RTCA, ATP5MJ, WIPI2, PPIE, PPIF, CIAO1, ZNF507, MTSS1, TRIM13, RAB5IF, HLA-A, ING5, PPP6R3, SKP1, CEP20, RAB8A, NUP58, RPL34, SMAD4, ABI2, UBE2L3, C18orf32, GPR183, LUC7L2, HMGCR, HAPSTR1, REPS1, GATA3, ATG12, AP5M1, UBE2J1, RBM41, SLC4A7, SRSF3, HIF1AN, MDP1, GSKIP, TUBB4B, AIMP1, ASXL1, RAB4A, TNFAIP3, CEBPZ, OPA1, IAH1, PURB, NIPAL3, MYH9, NR2C2, HSBP1, CYP20A1, HMGN3, SELENOK, WDR43, ATF7IP, EXOSC9, IER3IP1, RAB8B, FEM1B, OGA, MLX, ZNF226, IDH3A, ALDH3A2, TMA7, LYRM4, HSPH1, NCKAP1L, MCL1, CAMK2D, FABP5, CAST, GPI, C1orf52, NPM1, HNRNPD, ZBTB44, ZFAND4, ITPKB, NDUFA2, COA5, CYLD, CMPK1, LANCL2, ARF6, YRDC, SNIP1, WDR26, OTULIN, CCT4, POLR1D, MTHFD2L, APTX, VTA1, CENPM, TRAPPC13, BCL11B, RFLNB, PRKRIP1, NLRP1, ARF4, SPCS3, HLA-B, CD47, MRPS22, TDP1, MTREX, CD55, USP8, FYRD1, ARIH2, QRICH1, PAPOLA, CD164, KHNYN, GRK6, GNB1, TNIK, SF3A3, ELOC, GLS, FAM107B, YTHDC1, ELAVL1, SMARCD1, ZNF410, WWP2, SATB1, COX20, FOXP1, ISY1, SH3GLB1, TEFM, KIF20A, TMCO1, ARPP19, NUP98, NONO, CANX, PTBP1, STING1, METAP2, HNRNPUL1, HMGCS1, WAPL, SECISBP2, PRKCQ, ANAPC16, RBM4, PPP2R5C, PPM1B, SAR1A, JARID2, UBASH3B, DDX19B, YME1L1, SUB1, SEMA4D, IPO9, ATG2B, TAPT1, RAD23B, TMA16, FBXL14, BUB3, CHCHD7, WNK1, DENND1C, KLF2, KMT2E, UQCRC2, CACYBP, PARP1, MLXIP, PRP4K, GTF2F2, KLF12, NDUFAF1, AKIRIN2, VMA12, SRSF6, OSER1, SELL, NRAS, PEDS1, GSTM3, CCND2, GAPVD1, VAPA, ARL6IP5, PSMD12, CCNY, NMD3, BSDC1, CD2BP2, ZMIZ2, RNF216, VMA21, COPS2, NOL11, ARID5B, TIMM17A, ZNF644, CPSF6, TOMM5, COX16, GUF1, EIF4B, MGAT2, BCCIP, GRB2, HNRNPA2B1, RHOF, PA2G4, KIAA0586, TNPO1, VCF1, LGALS8, H3-3B, VIRMA, ANP32A, KIAA0040, WBP11, TNFRSF8, PHF10, ACTR3, DNM1L, CFLAR, LDLRAD4, TIAL1, NFATC1, PSMD8, MRPL44, ZBTB24, TRMT10C, SOD1, EIF1AX, RAB14, RAD54B, SFPQ, ID2, FYTTD1, UBFD1, EIF1AD, NOLC1, RAB11FIP1, LAMTOR3, TCF3, CHD1, ELOA, HSPE1, ELL2, ARPC5L, SNX1, RBM18, ACSL3, DTWD1, SCO1, IPO7, ZFP91, GLIPR1, TXNDC9, PPID, TRMO, IRF2BP2, CIRSR, EIF2S3, SEPSECS, XRCC5, HLA-E, PPP2R2A, ABHD10, SMU1, RNF10, FLI1, POLR3C, NUCKS1, SNTB1, EEF1A1, MKRN1, EEIG1, FKBP3, GIMAP4, GABPB1, SMC1A, PHF6, PCBP2, CYB5B, RAB7A, UBE2D2, EIF1, ZNF276, CD28, BCAS2, STAT1, SRP68, RAB27A, TCP1, RNF11, LAT, TM9SF3, WDFY1, RAD50, UFL1, TRAF3IP3, DPP9, RPL22, PPP6C, PRDX6, ARL4C, MMADHC, HNRNPH3, CALM3, RAD51C, ILF3, SVIP, RANBP1, MRPL35, EIF3J, PLEKHA3, YY1, PI4KB, MEF2D, TNKS2, RPN1, PARPBP, DDHD2, HEXA, CERS6, LRPAP1, TAF5L, SNX5, MATR3, DDHD1, SC5D, VTI1A, UFM1, SCAMP2, SGTB, OGFOD1, EIF2S1, ZC3HAV1, MTPAP, ARLN, GNL3, CCDC93, MTHFD2, DNTTIP2, HLA-F, UBE2N, ABRACL, DCTN6, ARIH1, GSPT1, MAP3K3, EIF2B5, TPP2, RPUSD3, MOB4, THOC1, ZDHHC24, ZNF576, ELP3, DDX42, NUCLEOLIN, ATP1B3, FKBP5, DDX27, ATXN3, HNRNPC, PSAP, RPL14, IL24, ZBTB25, PPP1R7, MTMR12, SZRD1, UBAP1, GOLT1B, TAX1BP1, ABHD5, TM2D3, SRSF2, NIT1, TET2, STARD3NL, RAMAC, TRIM23, OXCT1, DIPK1A, POLR2K, SEC14L2, CSK, RNASEH2C, UBQLN1, MRPS16, KLHL6, STX18, HNRNPA0, JPT1, RPAIN, EVI2B, GOLGA8B, RMP64, MPHOSPH8, CTLA4, SUMO1, HUWE1, ZMYM6, RTL10, NCK1, USP7, ANP32B, AZI2, N4BP2L2, ARMC8, MBD4, OGG1, LYRM7, ZC3H11A, ZEB1, PPIL4, PLIN2, TPT1, ASF1A, XPA, SPRYD3, PPP1CC, PSMB2, NUDT21, MGAT4A, CD96, KIFBP, RAB22A, TRA2B, TMEM167A, BMI1, SIKE1, NUP133, GPBP1, PTPRC, RNF141, GGNBP2, CYTIP, SEC62, CNBP, TMEM267, SNX9, USP22, MRPL57, NOL7, PRRC2B, TAB2, MCCC2, TOMM70, LIN7C, MSL1, POLR3H

Column: supp_gkv411_nar-00147-met-n-2015-File010.xlsx-Supplemental_Table_S6-Unnamed_2
Caption: SUPPLEMENTARY DATA
Genes (825): ACTN1, ATXN3, ATG12, BCAS2, HLA-B, EIF2S3, RIC1, BCL2, PAFAH1B1, PI4KB, ODR4, YY1, FKBP5, ABHD5, STXBP5, BIRC5, CCAR1, BUB1, COX19, CCT4, ATP1B3, PIK3CA, VIRMA, PSMB2, JPT1, CSE1L, ELP3, FYRD1, DPP9, PRKRIP1, MAVS, LRRC8C, NSFL1C, QTMAN, RBM41, TRAPPC13, FYTTD1, PREX1, CHURC1, CAPZA2, ING5, LARP4, SPRYD3, C18orf32, RBM17, BCLAF1, C11orf58, USP22, CERS6, MYH9, NAMPT, PPP1CB, PPID, NSL1, MBD4, ITM2B, UBE2N, ZC3H11A, SRSF6, KHNYN, CHD1, MRPS16, RCOR3, MLXIP, RNF216, AK2, IPO9, USP8, SLC7A6, NUDT4, ASF1A, LYRM7, SFPQ, HAPSTR1, STARD3NL, FDX1, EIF3J, TET2, RTL10, MTPAP, CENPM, PTBP1, MTHFD2, FMNL3, FAM114A2, SNRNP27, SNX9, RPL13, CTSB, GORASP2, CIAO1, ZFAND4, CAST, ANAPC16, FKBP3, TMEM167B, DNHD1, ST13, PPM1B, COA5, IER3IP1, PRKCQ, PHF10, ZNF292, UBE2D3, CYCS, MTDH, MMADHC, PSMD8, RHOA, PPP6C, NUCKS1, TNFRSF8, ARMC8, LANCL2, PPIE, CHD2, HLA-F, GSKIP, ARF4, WBP11, CCDC88C, NUFIP2, LAT, RNASEH2C, PPP2CA, RMP64, SKP1, RAB5IF, SOD2, SPOCK2, MTHFD2L, TIA1, AP5M1, COX16, RBM4, EMC8, CDC42, SERBP1, POLR1B, STK17B, TARDBP, ZNF226, ABCE1, MAX, CREM, GPI, KLF2, C8orf33, HNRNPC, GRSF1, ZFP91, CCNL2, SP100, ATG5, PSME3IP1, KIF20A, RAB27A, PDHB, VAMP3, TOR1AIP1, NIP7, EIF2B5, UBE2A, DLAT, TBC1D20, RBM18, TPT1, SKA2, EEF2KMT, GABPB1, RAD23B, ZC3HAV1, ESYT2, BMI1, WDR43, PPP6R3, EZR, SF3B3, SMU1, MLX, MTREX, TTF2, SNX5, COPS2, RASGRP1, YME1L1, HDLBP, HEXA, ZNF644, NLE1, HNRNPD, SMARCD1, MKRN1, TUBB4B, IL24, VAPA, UBTF, LDLRAD4, ANP32A, GIMAP4, SLC25A26, DIPK1A, SELL, SSH2, FBXL14, TXNDC9, EIF4A1, DDX18, APTX, RNF141, SETX, NAA50, SERPINB1, ZNF410, DCTN5, SDE2, PRKCB, NDFIP2, MRPS22, WTAP, SNX13, NDFIP1, MSL1, FRMD4B, SLC11A2, TDP1, PLIN2, SS18, DONSON, CCDC93, TMBIM6, TAPT1, MCL1, PTBP3, CYP20A1, PAK2, CALM1, TRAF3IP3, TCF3, CYLD, BTF3L4, PIGG, GBP5, WAPL, EVI2B, IDH3A, VPS29, CFLAR, METTL21A, CDV3, NOTCH2, HNRNPUL1, NSMCE3, SCAMP2, RRP15, WSB2, CD2BP2, INPP4A, LDAH, WIPI2, SATB1, UBE2V1, HLA-A, SZRD1, ZMIZ2, PSME3, KLHL6, ZBTB25, CIRSR, NOL7, EEF1A1, OAZ1, RAB11FIP1, CLEC2D, KIAA0586, ABHD13, PCBD2, TMA7, TNIK, TYSND1, ZSCAN25, SCO1, ELL2, TM2D3, DENND1C, ELOA, CD83, TRAM1, NFATC1, EXOSC9, EIF1, DDHD2, PHF19, RETREG2, SREK1, GLA, ITGA4, RAB11A, MRPL30, RSU1, NUP133, MAP3K3, SRSF3, CPSF6, UFM1, ATG13, GATA3, UBASH3B, PRRC2B, SRSF2, RAD50, PA2G4, POLR1D, BCCIP, TM9SF3, G3BP2, MAP4K5, HNRNPA2B1, IPO5, AGPAT5, ABHD10, SLC25A32, GPR183, DCAF1, SAR1A, H3-3B, CKAP2, TAF5L, RAD54B, ANKRD13C, SH3BP1, PSAP, MTHFD1L, CHORDC1, CYB5B, ZNF24, ERMN, SRP68, CFL1, PDE4DIP, ZBTB24, RIT1, RB1CC1, PRPF38B, GLS, OGA, UQCRC2, SSR1, HNRNPH3, RAB4A, DCTN6, BSDC1, LYRM4, PDCD4, CD96, VPS36, CNST, CNBP, WIPF1, ZNF507, EIF2S1, DNAJB6, XRCC5, TOMM70, RTCA, TRA2B, NFATC2IP, BTBD1, NUDT21, GTF2F2, H2AZ2, ZDHHC24, ZRANB1, CAPZA1, N4BP2L2, FOSL2, CSK, NR2C2, CMPK1, GOLT1B, RAB8B, NIPAL3, PCM1, SEPSECS, CREB1, GDF11, PURB, ACTR3, ID2, PRMT2, RPL14, HNRNPA0, RAMAC, EEIG1, PLEKHA3, LSM14A, COPA, PCBP2, NPM1, CD44, SH3GLB1, RTKN2, SEC14L2, YPEL5, ARPC5L, ITPKB, THOC1, RNF10, LGALS8, DICER1, SMARCE1, OGG1, RC3H2, UFL1, CHCHD7, SGTB, AKAP13, EIF5, POLR3E, CTLA4, RANBP1, ASB3, RAB22A, LUC7L2, ASCC3, USP25, OGFOD1, METAP2, ISCA1, PARPBP, HMGCS1, PDCD2, PARP1, RPAIN, CBLL1, PPP1R2, TMEM106B, KDSR, ARL4C, RAB18, MCCC2, PPP2R5C, UBE2J1, PRP4K, PPP1CC, UBQLN1, TRAF5, TAB2, ODF2, CAMK2D, FAM177A1, IPO7, IAH1, MOB4, ZNF195, PSMD12, GSTM3, AP3M2, CEBPZ, SIKE1, PPP1R7, ARLN, ARIH2, CDC42EP3, SUMO1, DDX42, PRDX6, TOPORS, FBXO11, NIPA2, ING1, AIMP1, NUDCD3, ZEB1, GOLGA8B, CACYBP, ZMYM2, LRPAP1, S100PBP, SF3A3, FDFT1, DNTTIP2, ZNF276, FOXO1, HTATIP2, ATP5MJ, MGAT4A, ARL6IP5, NCKAP1L, BFAR, HNRNPK, ACSL3, TEFM, FCMR, GFM1, OSER1, GNL3, CEP20, XPA, STMP1, NUP98, UBE2G1, GPBP1, ARF6, MLLT10, AZIN1, TRAPPC10, TAF9, PTP4A1, ABI2, MEF2D, RUNX1, CCDC50, ABRACL, CDC73, TRIM23, TRIM27, NUCLEOLIN, GATAD2A, TC2N, ASXL1, CAND1, GRB2, U2SURP, PPIF, CRNKL1, RAD1, ATG2B, DERL1, ZRANB2, QRICH1, SF3A1, MLLT3, NIT1, OXR1, STING1, DTWD1, YIPF5, CSDE1, C1orf52, ELAC1, EIF4B, CD47, BCL11B, VMA21, MED14, ACSL5, RBM33, STAT3, ACOX1, ABI1, GRK6, GIMAP5, LEPROTL1, VCP, NDUFAF1, SERPINB8, SEC63, RBMX, NMD3, SC5D, MTMR12, HSBP1, CCND2, TSR1, RBBP4, AKIRIN2, IL21R, KMT2E, SAP18, UBFD1, SEMA4D, WWP1, EIF1AD, IP6K2, ABCD3, CD164, FABP5, AGFG1, MGAT2, RAB7A, ZNF576, AZI2, CDYL, UBA6, ETNK1, RAB8A, SETD7, UBE2L3, EMB, SYS1, PHTF2, RBM19, DDX19B, OTULIN, ZNF638, KAT6A, RNF11, REPS1, SOD1, TMCO1, CD28, DENR, RAD51C, IL16, VTA1, EXOSC2, LMAN1, TNPO1, GNB1, PAPOLA, DYNLT3, GDE1, MRPL35, TMEM33, DNMT3A, LONP2, RNF138, TRIM13, PARP9, POLR2K, ZNF639, SECISBP2, NOL11, SNTB1, FEM1B, TSN, TMEM263, VTI1A, GSPT1, PSMD7, ARL1, CANX, CYTIP, HIF1AN, UTP3, RPL22, SLC4A7, RBM27, PTPN2, FAM107B, FOXP1, NR3C1, SNU13, DNM1L, C6orf120, RPL34, RPN1, TIMM17A, SVIP, CALM3, SARNP, SOCS4, MTSS1, ALDH3A2, CISD2, SNIP1, MDP1, WDR33, EIF4EBP2, KRR1, PPIL4, NET1, ACP1, TMEM50A, WDFY1, ZBTB44, NCBP1, ARID5B, MPHOSPH8, SLK, C6orf89, GRPEL1, ELOC, NUP58, SMAD4, BPNT2, DENND4A, HNRNPA3, COX20, OPA1, THAP1, SNX1, ZNF207, UBAP1, TRMO, HMGCR, IQGAP1, USP7, TMEM167A, PDS5B, ATF7IP, WNK1, TCP1, EIF1AX, HSPA9, TAX1BP1, TNKS2, PHF6, USP4, ARIH1, NLRP1, MRPL57, FAM133B, GAPVD1, PHF20L1, BCAP29, LIN7C, TPP2, SYNCRIP, KLF12, YRDC, ARPP19, DHODH, PTPRC, ELAVL1, GUF1, RFLNB, CD55, NDUFA2, MAPK1IP1L, HMGN3, WWP2, RTN3, SORL1, RPS17, TNFAIP3, STYX, EWSR1, VHL, PURA, ZFAND3, DDX27, DLG3, BUB3, SMC1A, EIF2B3, ITCH, SEC62, DDHD1, HSPE1, LAMTOR3, STAT1, PRPF38A, EP400, ATP2C1, C5orf24, VCF1, SUB1, TMA16, TRMT10C, DAZAP1, RBM7, KIAA0040, NSD3, RPS6KA3, POLR3H, C2orf68, RPUSD3, SELENOK, HLA-E, DCAF5, MAF, CCNY, AGGF1, NCK1, KLF3, IRF2BP2, CAPZB, NOLC1, CD59, PNPT1, SART3, TMEM267, PPP2R2A, ANP32B, TIAL1, DIDO1, MRPL44, WDR26, GGNBP2, RHOF, TSEN2, PUM2, RAB14, ILF3, YTHDC1, CLASP2, GLIPR1, ISY1, HSPH1, DDX51, VMA12, OXCT1, IVNS1ABP, HUWE1, PNN, EIF4G3, KIFBP, ANKHD1, PRPF40A, FLI1, CAPRIN1, NKAPD1, JARID2, STX18, MED13, C22orf39, MATR3, TOMM5, POLR3C, UBE2D2, SPCS3, NF1, NRAS, WDR20, MX2, PEDS1, TRAPPC3, NONO, ARL5A, ZMYM6, HMGN2, SNRPD1

Column: supp_gkv411_nar-00147-met-n-2015-File012.xlsx-Supplemental_Table_S8-Unnamed_2
Caption: SUPPLEMENTARY DATA
Genes (53): RNF138, PRPF38B, CAPZA2, H3-3B, GRPEL1, U2SURP, HNRNPK, TSN, CCDC50, EMC8, CDC42, PSME3IP1, GORASP2, MRPL30, RAB18, HNRNPA3, BFAR, NAMPT, RASGRP1, RBMX, PPP1R2, CKAP2, TRAPPC10, RPL13, PDCD2, CD59, ZNF195, CNST, EZR, TAF9, RBBP4, SERBP1, TMBIM6, PRMT2, RBM19, NSL1, DDX18, BCLAF1, PPP1CB, SAP18, STK17B, NIPA2, RBM7, CHURC1, NFATC2IP, CALM1, POLR3E, PTPN2, ETNK1, C11orf58, SF3A1, COX19, SPOCK2
